Paper: PMC3329423
Gene lists read by software from the paper's tables and supplementary files (Rummagene). Names were converted to human gene symbols, whatever the organism studied; row order is not kept.

Column: pone.0035303.s004.doc-0-Candidate_gene
Caption: were excluded from the analysis. Hence, 105 SNPs were analyzed in the first stage (**Table S3**)  The genotype distributions of successfully genotyped SNPs. a anti-HBs ≥1000 mIU/ml; b anti-HBs 10–99 mIU/ml. * deviated from Hardy-Weinberg equilibrium. (DOC)  Click here for additional data file
Genes (16): CD3E, CD3D, ICAM1, CD86, CD40, CD28, CD58, CD247, CD2, CTLA4, CD4, ITGB2, CD40LG, CD80, CD3G, TNFRSF4
